Gene lists read by software from the paper's tables and supplementary files (Rummagene). Names were converted to human gene symbols, whatever the organism studied; row order is not kept.

Genes (10): CKAP4, EIF4G1, HEXIM1, IL6, ITGB6, ITM2A, PPP1R9B, PRDX5, RIGI, SH2B3
Column: pone.0287586.s002.pdf-6-Unnamed_0; pone.0287586.pdf-1-Unnamed_0
Caption: Submitted filename: PONE-D-23-05893_reviewer.pdf  Click here for additional data file

Genes (92): AREG, ARNT, BACH1, BIRC2, BTN3A2, CCL11, CD28, CD83, CDSN, CKAP4, CLEC4A, CLEC4C, CLEC4D, CLEC4G, CLEC6A, CLEC7A, CNTNAP2, CXADR, CXCL12, DAPP1, DCBLD2, DCTN1, DFFA, DGKZ, DPP10, EDAR, EGLN1, EIF4G1, EIF5A, FAM3B, FCRL3, FCRL6, FGF2, FXYD5, GALNT3, GLB1, HCLS1, HEXIM1, HNMT, HSD11B1, ICA1, IFNLR1, IL10, IL12RB1, IL5, IL6, IRAK1, IRAK4, IRF9, ITGA11, ITGA6, ITGB6, ITM2A, JUN, KLRD1, KPNA1, KRT19, LAG3, LAMP3, LILRB4, LY75, MASP1, MGMT, MILR1, NCR1, NF2, NFATC3, NTF4, PADI2, PIK3AP1, PLXNA4, PPP1R9B, PRDX1, PRDX3, PRDX5, PRKCQ, PSIP1, PTH1R, RIGI, SH2B3, SH2D1A, SIT1, SPRY2, SRPK2, STC1, TANK, TPSAB1, TRAF2, TREM1, TRIM21, TRIM5, ZBTB16
Column: pone.0287586.s001.docx-0-Unnamed_0
Caption: LOD. The number of values below LOD (%) per protein are presented in the **S1 Table**  <LOD; Frequency of samples with results below the lowest concentration possible to detect.*Highest p-value below 0.1 of two randomly selected halves of the study population calculated using Mann-Whitney’s U-test (for details see the original publication).(DOCX)  Click here for additional data file

Paper: PMC10292690
